Paper: PMC5935000
Source: Rummagene, which extracts columns of genes from supplementary tables. Genes are given as human symbols even where the study used another organism, and not in the table's order.

Column: v1.xml-Table_I-Nearest_Gene
Genes (20): CD2AP EPHA1 CD33 BIN1 FERMT2 SLC24A4 CR1 MEF2C NME8 CASS4 ZCWPW1 HLA-DRB1 PTK2B MS4A4E INPP5D ABCA7 SORL1 CLU CELF1 PICALM
